Source: Rummagene, which extracts columns of genes from supplementary tables. Genes are given as human symbols even where the study used another organism, and not in the table's order.

Genes (9): BRCA2 BRCA1 TP53 BARD1 RAD51C CHEK2 ATM RAD51D PALB2
Column: 13058_2025_2166_MOESM3_ESM.xlsx-S4-Table_S4_A_ClinVar_status_of_population_private_protein_coding_variants_per_population_and_gene; 13058_2025_2166_MOESM3_ESM.xlsx-S6-Table_S6_A_ClinVar_annotation_categories_for_Unreported_variants_by_gene_Counts_are_combined_across_all_populations; 13058_2025_2166_MOESM3_ESM.xlsx-S7-Table_S7_Percentages_of_private_protein_coding_variants_by_gene_and_ClinVar_status_with_the_indicated_number_alternate_alleles_as_reported_in_GnomAD_v4; 13058_2025_2166_MOESM3_ESM.xlsx-S8-Unnamed_9; 13058_2025_2166_MOESM3_ESM.xlsx-S9-Table_S9_A_Number_of_protein_coding_variants_with_2-5_alternate_alleles_in_GnomAD_v4_per_gene_private_to_each_population; and 2 more

Genes (6): RAD51D TP53 ATM PALB2 BRCA1 BRCA2
Column: 13058_2025_2166_MOESM3_ESM.xlsx-S12-Table_S12_Details_of_the_12_population_private_GnomAD_v4_variants_reported_in_FLOSSIES_but_not_in_ClinVar

Paper: PMC12801810
